Paper: PMC12120392
Gene lists read by software from the paper's tables and supplementary files (Rummagene). Names were converted to human gene symbols, whatever the organism studied; row order is not kept.

Column: JSO-131-879.nxml-Table_2-Gene_genetic_pathway
Genes (6): BRCA2, FGFR2, IDH1, KRAS, PIK3CA, TP53
